Paper: PMC7870626 (part 4 of 7)
Gene lists read by software from the paper's tables and supplementary files (Rummagene). Names were converted to human gene symbols, whatever the organism studied; row order is not kept.

Column: 204_2020_2970_MOESM1_ESM.xlsx-cII_Mepronil-Gene_ID
Caption: Supplementary file1 (XLSX 16231 KB)
Genes (2088): S100A4 LRRFIP2 ST3GAL1 EIF4G1 RNASEH2A NRF1 EBNA1BP2 DERA ACHE MORF4L1 ABCB10 MSH6 SIX3 CDC25A AEN TMED2 PAK1 CRKL ACD UBA3 RSU1 EIF3A ELMOD1 CNKSR3 GRIA2 RNH1 FAM13A NOSIP GCLC SEMA4B STUB1 GLRX TGOLN2 ATP5PF MSL2 MBTPS1 ACE NR2F6 PAICS NPTX1 TXNDC9 COL5A1 AHCY SLC35A5 SLC2A3 CDT1 CIAO2B AKT1 NUDT21 PSMD2 BPHL HAUS1 CS NHLH1 AKR1C3 YKT6 DNAJB4 CLSTN1 CEP57 COL11A1 CSRNP1 CCP110 ADAM8 PTTG1 MAST2 ATM LUM RPL11 RFNG CKS1B TIMM23B CLTC SEPTIN10 PECR STX1A BTG2 ABCC5 ABCF3 TUBB4B GDI2 ABCC3 CMSS1 ITGB1BP1 ATG12 C1orf162 HSPA2 MUC20 PPIE TRIM13 BLVRA KHDC4 SCCPDH SRM PRDX3 TCERG1 PAFAH1B1 EXO1 MITF DPH2 ASCC3 APPBP2 PIH1D1 ABCC2 MYL12A CPOX UTP14A TIMELESS MCUR1 HDAC2 GRIN2D TJP1 GRB10 PPP1CC GTPBP8 DRD2 TPM1 EEF2 POLE2 MRPS6 H3C10 ZEB2 AIFM2 TRAK2 SEC11A NFATC4 NFKBIB MND1 HIKESHI PFN1 DNAJC15 DENND2D MTF1 ADSL GSK3A PUF60 PMVK EIF3K SULT1C2 INSM1 SELENOS GPC1 NGRN ABHD4 NFKBIZ CLTB POR SKA1 SLK PSMD8 SATB1 DUSP1 RALA H2BC13 CASC3 EDEM1 GRM4 PSMD10 XPNPEP1 LMOD1 C6orf62 CTCF TWF2 PGA3 EPHX2 CTTN SNAI2 VEGFA MAGI1 POU4F1 FBXO21 SLC25A4 GNS MAPK9 OSTC CDKN1A CBR1 GIMAP8 TSC22D3 CDK13 CCNA2 KCNK1 SDK2 H2BC14 PDIA5 STX4 UBE2Q2 GSR PIK3C3 CYP2E1 RARA MCM4 GLI3 UBR7 DENND3 RASA1 PAK4 APOE TSKU DEPDC1 EVL RAE1 ADH1A RRP1B MAD2L1 CD320 BLMH DHDDS HCK CEMIP2 BBC3 CGRRF1 VAMP7 GDPD3 NUS1 CCDC85B PKIG SNRPA LCP1 PPARGC1A BDH1 REL RNMT AARS1 SOCS2 NRAS TP53I3 PSMA1 PHLDA1 POP4 CALU CHEK1 CTPS1 SLC2A1 OPHN1 SEMA6D GLOD4 GALNT3 C1D CIAO3 ZNF420 EEA1 SMAD1 SHCBP1 C1S EPHA7 ACAT2 STIL LHX2 SLC6A8 PARP2 DHRS7 PGA5 CCNF ALDOA FOXO3 EMX1 BCL3 CCDC86 KIF5C TTC4 NRXN1 GAS2 PSMD3 CASP2 ADGRE5 CYP11B2 RTN2 ELOVL6 SLC35A1 MRPS16 TK1 ZNF451 TMCO1 HSPB1 SOD1 SLC5A6 COG4 FOLH1 UNKL H3C4 IGF1R KLK2 SPDEF ANK1 CETN3 ABCC1 ACOX1 MBOAT7 PRDX2 SENP6 LRRC41 PPIA COPS7A ATP2C1 GMPR2 PPP2R3C SLC25A46 BTN3A2 FBXO32 MMP2 SEPHS2 KIF15 NGFR STMN2 DMTF1 MT1G G3BP2 PCDH8 WDR43 GET1 TMEM185A CNTN1 MAP4K4 ARNT HMOX1 ANP32E SLC1A4 FBXO11 ABCC4 HPRT1 CDCA4 GUCY1A1 H1-4 LMNB1 CPS1 H1-0 CDH11 COASY MAFF NOS3 ASS1 ELOC RPL36A GSDMB FLAD1 PPARA ABL1 DHX29 NUP93 MAP7 PCDHA1 EIF4EBP1 CCNB2 LILRA6 SCYL3 PLEKHJ1 NMT1 B4GAT1 SRSF10 DUSP4 CRISP3 SMIM19 RPL3 BSCL2 UBQLN2 MKNK1 GAPDH DNAJB14 PSMA4 OGA RPL7L1 ACSL1 DEK TM2D2 UBB SPTLC1 NOL11 BCAS2 FPGS DEPDC1B ATP6AP1 ATP5F1B CAT NRIP1 GNAS FKBP5 PIK3C2B RSL24D1 NAA20 KRT18 WIPF2 FN1 ANKRD10 CASP9 GADD45G BAAT TFAM NVL UHRF1 CDC6 NAIP ATG3 GSTO1 RNASE4 SLC35B1 LAT ALDH9A1 HSPBAP1 RPL17 SNRPD3 SCOC GAGE2D FASTKD5 TUBG1 ADO PSMA7 KIF20A RPL32 GSTM3 BRIP1 MRPL58 PTK2 H2AC19 DDIT3 LAGE3 NOLC1 CHKA VAV3 CARS1 ASB3 POLR2E ACAA1 RAN AMH ASAH1 MAP2K5 NLRC5 TRPV1 ACTL6A CTH MAP1LC3A TRAF1 RBX1 MAPT TMEM126A PDE1A UBE2G1 POLB ELP1 NAA50 LSM5 MORF4L2 MRE11 SCRN1 DHX15 ME1 CTSL MVP TIPIN HSD17B11 ARIH1 ATF1 BZW2 SUZ12 ZFAND2A ACBD3 PCCB RUMY1 FIRRM MALT1 DTL KCNQ2 RAD51AP1 LRP1 ACADVL SQSTM1 KAT2B EXOSC8 DCP1B ZNF682 SLC25A6 CRYZ USP18 EMX2 MCM10 PDGFB AIF1 NR4A2 CDK5 BIRC6 PAPSS1 MSI2 SLC47A1 TXNDC5 STOML2 TLE1 TGFBR2 GRWD1 EXOSC4 ECI1 P4HTM TXNRD1 CHAC2 UBE3C POLG2 STRBP MSMO1 JAK2 CITED2 PSAT1 HEBP1 SCARB1 ECD GDF15 CNN3 SLC71A1 PGRMC1 MTA1 TM9SF3 HDAC6 USP6NL KIFBP GRB14 MIF USP54 NEIL3 NENF EXOG MRPL37 SACK1D TESK1 COPA CDK1 SERPINE2 ROCK1 TACC3 NUP62 MAP2 BIRC2 TRIB3 TCTN1 HERPUD1 NCOA3 BECN1 ABCA6 HSP90AB1 GSTA4 PPM1E MRPL36 ASGR1 PRKX CANT1 SGO2 AGL GPATCH8 CRELD2 GPHRB CSK BCAT2 GTF2H2 FBXO5 FGFR2 AP2M1 ASF1B PIGF DFFB SUV39H1 TCTA SMAP1 HK1 DNAJB9 SGK2 CASP3 CSNK1A1 CCL2 ZBTB21 HCST PRR11 GSN ARSG SCARA3 FLRT2 CDH10 HECTD2 PCM1 RPL15 TCFL5 MAPK1 RABGGTB CEBPD NT5DC2 P4HB COX8A NR1H2 CNOT4 IFI44L CREG1 NDUFV2 TMEM14C CES2 SEPTIN5 PRDM10 RPL24 MCM2 INSIG1 CAB39 KRT6A APP APBB2 HNRNPM FAIM IGF2R FRS2 TNFRSF10B IFI44 WDR7 MLLT11 CHN1 WDTC1 DDX60 ZNF395 SPOPL EGR1 SORBS3 SRSF1 NFKBIE GIN1 ABCF1 NDRG1 ATMIN BCL2L1 CDK7 BCL2 CLIC4 CDCA7 CSNK1E RRM2B SLC25A27 STMN1 H2AC6 HSPA9 TBPL1 ME2 PRKCD SYNGR3 RPL9 LSM2 RFC5 SRXN1 ZRANB2 TM7SF3 HMGA2 NPTX2 VPS72 AKR1B1 NIPSNAP3A TUBA1B GTF2A2 GNA15 BTG3 ITGAV HSPE1 NUDT5 LRCH4 CYB561 PAPOLA HADHA AASDHPPT ATP1A1 PTK2B HES1 RPL35 NUP85 MORN2 EIF3D RFC2 SNRPG ATF4 ATP5F1C AR GINS1 PRKN SLC38A1 NSA2 COQ8A PDHB GGCX CXCL8 MTHFD2 SIRT3 LPGAT1 PYGL H2BC12 ITPR2 KIF18A DLG4 TMX1 HSP90B1 TMEM167A PDHA1 ICE1 VDAC2 POLR2H GAA SPEN ZFAND1 SLC26A2 TIMP1 PDIA6 RAC2 CFL2 MYC BCL2L2 SLC30A1 FAM20B CD55 ITPKC MRPL19 CCNC JAK1 KCNK9 PAX6 TRAPPC3 BRD3 PPCS VKORC1 PPARD BEX3 NIT1 FAT1 APEX1 FBXO22 MBNL1 INPP1 H3C3 COPS5 HSPA13 GGH PLCB3 LSM6 PPP2R1A KIF23 LPIN3 TPRKB SNX13 ABCB1 RPL6 TOR1A PLGLB2 NUDCD3 FAM229B SAMHD1 GMIP KYAT3 SNAP25 RPL13A PLA2G15 AKR7A2 CNPY3 PIP4K2B FKBP1A TUT7 DNAJB6 TIMM17B RFC4 SDC1 TBC1D9B LIMS4 HEXB RBM15B PLXDC2 CAPN1 FDFT1 CSNK1D TF TFDP1 TOMM20 IQGAP1 KLHL21 PLEKHM1 RNF19B IKBKB MED24 SYPL1 TNFRSF21 VPS37B BUB1B GABPB1 EEF1G RNF145 KRT19 LYAR ANLN CCT7 SMAD5 DBF4 NOP56 TAF7 SAT1 ORC1 MCOLN1 RAD54L E2F8 CAPS FLNA COL4A1 VPS4B TIPARP UQCRFS1 PSEN1 RHEB EEF1B2 FASN NHP2 CDK4 HMGCR NR1H3 BUB1 ALDH8A1 PSAP RAD50 TSEN2 KIF14 MDM2 TP53 ATP6V1B2 SST NUDT9 AKR1B10 IRS1 RPA2 EFNA1 RPN1 PRKACA ETV1 GLB1 CCT6A STXBP2 FSAF1 NCAPG KDM5B PSMC3 RPAP3 HDGFL3 MAT2A STAMBP TLCD3A MRPL12 RTKN NFATC3 RAD21 ZDHHC6 NOL3 CACNA1B AP3M1 SYT4 UBA52 PSENEN UQCRQ MAPK12 RNPS1 BRD2 TPX2 ANXA8L1 DLL4 HES5 CLEC4A STIMATE SYNE2 RRM1 ELAVL1 ARNT2 FHL2 JUN EIF2S2 DPP10 FUT4 APTX RANBP2 TMED10 MAPKAPK5 DBNDD2 VRK1 HMGCS1 CDC42 PRKAR1A BID MARCKS YWHAB PRKAB2 XPC HEXA GNAI3 BTK ENC1 B2M CIT EIF3C CTHRC1 PEG10 PWP1 GNAI2 GABRB3 LRPAP1 CYP51A1 DSG2 ZMIZ1 RRM2 DUSP22 GNB5 PHGDH MTR NCK2 ICMT EPHX1 MEX3B GBF1 FBL SPMIP6 EIF5 PLSCR1 ANKRD36B PIK3R1 ILF2 PFAS CENPK DCTN6 SRSF2 PAIP1 FTL NANOG PRL SLC2A14 TNIP1 LMNA CHERP ARL1 SULT1A1 PTPRCAP FAM174A MPDZ SMARCC1 PECAM1 NR3C1 B4GALT5 HOMER1 XBP1 GXYLT1 COQ5 LAMC2 LDHA DDIT4 CAMK2B TAGLN PPA1 RPS25 GEN1 SMAD3 GLDC HS6ST2 IFI27 PTPRF CYP26B1 KTN1 DAG1 CYBRD1 PDK4 SUPV3L1 RNF121 CHMP2B DUSP14 PPP2R5A GRN TIMMDC1 TRIB1 CIB1 UBE2T COG2 GNB3 TPPP3 ATAD5 MLEC RRS1 USP7 PXMP2 VAT1 STAT4 ITFG1 CREM CD24 CHMP4A ZNG1A PRR7 SRP9 SNX7 ZNF180 HYOU1 CCL11 FCER1G SMC3 POP5 PPM1D NTRK1 GLUL SPAG7 PTPN1 PGF SLC1A3 SCAND1 CAST SOX4 PRKDC RECQL CTNNAL1 FIG4 DACH1 RFC3 DAXX PSMD14 ITPR1 MTFR1 GAGE1 RPL36 TUBB2B CDC25B RPS2 PHKB SMARCA4 CRIM1 GINS3 CDK19 MYBL2 CALR MED21 CHRNB2 ADAM12 CCNG2 SYT8 WASF3 EAPP PSMC1 SLC6A3 DNM1L ST3GAL5 NDUFA13 KAT6B COXFA4 PSRC1 PSIP1 FYN RPS27A WNT5A ETFB JMJD6 PIN1 ATP6V0E1 TRIP13 TNC MMADHC DSG3 NME2 DUSP3 GNMT CREB1 E2F7 ZNG1E UNC50 FAS UFM1 CRY1 CYP39A1 E2F1 GFOD1 SLC7A5 H2AZ2 ST7 ACTN2 ARL4D CTNND1 VWF RPA3 RAB1A TTK PTPRK OST4 ADGRG1 NUSAP1 CDH7 TUBB6 MAPKAPK3 ATG4C SLC17A6 NEFH CENPH PRKG1 TMED7 SPCS2 SMARCD2 RB1 SRSF9 TXNRD2 UBE2V2 PCDHA9 RBM34 MDK GINS2 MYL1 VIM CDK2 GADD45A PRMT5 NFE2L3 SPTAN1 SPC25 CIRBP MAP3K4 H2BC21 RAB27A EED CHRNA4 ESR2 FDPS HSPD1 IPO13 DYNLT3 PLA2G7 RUFY3 MNAT1 TNFSF13B MRPL14 ITGB1 RPP38 TPI1 POU4F2 KCNJ8 PSEN2 ASNS RPS6 FBXL12 NUCB2 RGPD2 SLIT2 GIMAP4 PSMB3 RPL26 INA ARRDC4 SEMA6A SERTAD1 ERBB3 NOTCH2 ADAM10 CTTNBP2 CDC26 TIMP2 NOC3L ALDH7A1 GATA2 GSTM1 ARIH2 HLA-E NUP50 MAP1LC3B POLR2I GCLM RELA TRAF6 LRP10 ZNF555 CHEK2 SLC25A5 YWHAZ MYO10 STAR L1CAM H2AC11 KCNF1 COL1A1 MINDY1 FSTL1 CKS2 CREBRF EMG1 ENOPH1 DDC GALE SEMA3A LEF1 GNAQ NEK2 GSTP1 NFE2L2 APOC1 LEPROTL1 RXYLT1 FKBP4 CCNB1 CXCR4 KIT LPAR2 SPR HTATSF1 MBNL2 NOTCH1 NFYB RPL29 MUC1 ORMDL3 MACF1 S100A13 PARK7 ENOSF1 RWDD4 LYRM1 CHMP6 NAMPT IRF1 ARHGAP1 EBP GARRE1 INHBE PFKFB4 PIGP TOMM34 TFAP2A BLCAP KLHL9 H2AC15 SSR1 ATP11B NME1 MAPK14 UBE2C NUP88 ASF1A IL13RA1 PDCD6IP FGF7 ARHGEF12 SHC1 RUMY3 NEUROG2 ATF6 RAI14 BLOC1S2 HDAC9 CRABP2 NCAN MEF2C CERT1 CDKN1B HSPA1B MBD4 MT-ND6 ABCB6 XRN2 NFKB1 MPC2 LOXL1 RBP1 PIK3CA IFI6 SYT1 DAAM1 THEM4 MTAP CDC45 OLFML2B FANCI HAT1 CHP1 TPBG G3BP1 TNFAIP8 BCL2L13 ENDOG ENO2 PINK1 PCBD1 PAXIP1 CLU SYP TRUB2 MICALL1 IGFBP4 STAT3 ATP6V1D H2AZ1 CBX4 CDCA5 DLD MCM6 IFNAR1 CCN2 ELAVL3 COL4A2 BIRC5 PAX3 GTF2E2 PPP2CA SGCB TXNL4B BRCA1 EXOSC5 DYNLL1 ATRX H2BC5 SRP72 KLHDC2 KRT81 TBP CEP55 NR1D1 DLAT CDK5R1 CCND1 PSMB6 RAB31 SLC75A1 SLC1A2 SLITRK1 ARID5B C5 WIPI1 ZWILCH DFFA CDC16 ALG8 AMER1 PRKCB LBR ARPC3 MTMR2 ZDHHC16 NFKB2 DNTTIP2 PPM1B HMG20B PHKA1 CEL STAT1 TXNIP MED1 EPB41L2 DAPK1 TES RASSF1 RAB4A STEAP1 PTPN12 NCAPH TMEM50A OLIG2 PAF1 C2CD5 BCL2L11 MYL4 EP300 POLR1C ITGAE COL2A1 GREB1 ZNF367 LDLR ZNF587 HIF1A KLF6 RPL28 NRG1 EGFR KDM5A PSMG1 PPOX ISG15 INTS3 CLK1 HSPA4 GSTM2 HADH MELK ANXA5 CLPX COPZ1 GGT1 CDKN3 TRAM2 KCTD5 NSG1 TGFB3 MRPS2 SNRPB KEAP1 AIFM1 PSME3 MTHFD1 HSF1 EIF3E MAPK1IP1L SMC4 RGPD1 TRAM1 DDX42 SGCE SMC2 TAPBP PUS1 SNX11 APBA1 LAP3 SLC37A4 ALAS1 PITPNA CYCS FURIN TARBP1 YME1L1 DCUN1D4 PIK3R3 ZBTB35 FAH RALGDS ZNG1F TM9SF2 PGM1 ZBTB41 OXSR1 PSMF1 TMEM128 RPL22 NUP107 SEC23A NR2F1 RAC1 SLC11A2 AP2B1 MSH2 CTSS SMARCA5 F2R STAP2 ROBO1 IARS2 TP53BP1 PVR NR2F2 HSD17B8 RPL39L PRKAA1 TCEAL4 BAX RNF167 PGK1 HSD17B10 FKBP14 BAD ANO10 ECH1 SGPP1 VPS28 ZNF589 CALCOCO1 BDNF AHSA1 DAD1 TXLNA TRIAP1 GNB1 SLC35A3 PRUNE1 CARMIL1 CCND2 PLEKHA7 GTF2H2C BRMS1L CDCA3 EBF1 NCAM1 UQCRC1 KLHL24 NIPSNAP1 TGFB2 FZD1 AMY2B CCNG1 ATP6V1F RHOB HMMR GFUS ATP11C RMI1 TIMM22 DYRK3 NQO1 AMY1A GJA1 STK25 RFX5 PLOD3 AURKB PSMD12 NET1 CHAT SMC1A SLC35F2 ZNF114 VAMP2 DUSP11 HERC5 NRCAM COA6 CNDP2 ATAD2 PLK3 PRDX1 FPGT PHLDA3 MAN2B1 IGHMBP2 PLRG1 ACTA2 CPSF4 PTEN H2BC9 YTHDF1 MYLK CCT5 CYC1 AOPEP CHST11 CAMSAP2 PPP1R15A MAPK3 TUBA1A H1-2 POLR2K PPP1CB ERO1B ADCY1 RPS10 SELENOW BCAT1 KHDRBS3 CACNA1A EIF4B KIF4A SMNDC1 IDE SYN1 HSP90AA1 MOB1A C1QB SCP2 ATP6V0B SUCLA2 CEBPZ ZMYM2 MRPL13 PBK ZNF165 CNPY2 DHFR CDCA8 SKIC8 KAT6A C2CD2 ATP1B1 SMIM15 NUF2 HMBS NEFL AKAP8L KDELR2 AKAP8 ANGPTL2 OTUD7B MAPK13 SACM1L EPRS1 TOPBP1 GSTZ1 DIPK1A CRK WASHC4 PSMD9 H2BC3 AMDHD2 NAV1 ETNK1 SLC5A5 PSMC6 IDH3A GLUD1 GAP43 DLL1 BRPF3 OIP5 CD58 PGAM1 RUVBL1 NOP58 CHAC1 ZNF274 USP1 PUS7 CXCL12 SIX1 CREBBP WARS1 PTX3 KDM3A KIAA0753 IFRD2 CCNH MRPS23 EPS15 MYO18A ATRAID PLIN2 SNURF CCNE2 MCL1 PRPF4 RRAGA CDH2 AK3 MOK SH3GLB1 CHUK IFITM3 HOMER2 FTH1 HPN RPL8 RAD9A MPZL1 TOP2A TIGAR ARFIP2 AMZ2 CRTAP UGDH NSDHL DNA2 ACLY ADAT1 RPSA F3 CIAPIN1 ORMDL2 PLIN1 DCTD PLK1 EIF2S1 MCM3 NPC1 PANK3 ETS1 PCLAF SLC18A2 RPLP0 KNSTRN CBLB DLGAP5 IRF7 EXT1 GPI SHB MDH2 NR4A3 PROS1 UEVLD IKBKG PRKAB1 PIGB SMAD4 FZD2 PTPN6 NR5A1 MYB GUCY1B1 FSD1 OTX2 RAB21 CASP7 PDE4C PLS1 PNKP IER3 ALDH3A2 TPD52L2 CTSD PI4KA LPCAT1 LGMN PRKACB H3C2 MRPL3 NUP133 GEMIN5 EIF1AX G6PD LAMP1 DDB2 TERT SESN2 P2RX3 DUSP6 LYPLA1 BCL7B CARD8 SYTL1 WASHC5 ELAC2 TIAM1 ZNF217 CANX IFITM1 ALDOC PDS5A RPS27L PIK3C2A ARHGAP9 VEGFD CYP2D6 DNM1 ZWINT PPP2R5E B3GAT1 PPP1R17 ARHGEF2 IFIT1 FEZ2 IPO5 CDC20 TMBIM6 SUMO1 CENPU RBM6 AATF DMRTA1 MPO NCEH1 BLTP2 ITGA4 COX6B1 CEBPA UBE3B KARS1 TOPORS TCEAL9 NPEPL1 SRD5A1 SESN1 H2AX EBF3 RHOA NAT1 SPAG5 ESPL1 DDR1 NPRL2 IKBIP NDUFA1 ISOC1 COL16A1 H2BC15 GOT1 TYMS PLP2 ARF4 ZNF586 SFTPA1 DCX ISL1 SLC2A6 TSPAN3 ERO1A ACAT1 GNPDA1 NISCH NCAPD2 MAPKAPK2 BBS10 CALM1 XPO7 SKIC2 MANF HEATR1 RTN4IP1 ANXA2 SH3BGRL3 ALDH2 EXTL1 BNIP3L MYBL1 CTSB WFS1 ABCA1 ESRP1 GPX1 CCDC92 DPY30 STXBP1 CCND3 RIPK1 SUMF1 RPS20 NFKBIA PYCR1 HSPA8 GPX4 LSS ETFA ZW10 CYP2C9 DDX10 CENPW CDK6 INPP4B ATP5MK PEX3 PEBP1 IER2 ABHD6 ACADM CMPK2 TERF2IP MEST TSG101 XRCC5 SLC27A1 ILK KIF2C ACTN1 BZW1 ZNF260 CYP2C19 NDUFB3 EEF2K METRN SULF1 HSPA5 GPHRA DOCK2 B4GALT2 TBX2 JKAMP NUP37 SEC62 USP22 GAGE2A COL1A2 DECR1 ADI1 NCK1 MAFG PAFAH1B3 STAT5B ACP1 SCN3A COPB2 COIL PRKCZ DNAJA3 CYP3A4 PCMT1 EPHA3 CALM3 CASK PFKP TST MCM7 KCTD9 PCNA ID1 EN1 DRAP1 HSPG2 RAD51C PPM1L TPR TMEM65 EPHB2 VDAC1 GPS1 NCBP1 PMM2 MKI67 H2AC8 ID2 GNAI1 PARP1 TMEM97 RNPC3 PRELID3B CLDN5 NPDC1 TUBB2A USO1 FOXO4 PRKAG1 TENT4A RAB6C TOMM70 AHRR ATF6B MAP1B PGM3 VGLL4 SNCA ARPP19 SLC39A10 UBE2L6 TSPAN1 SEL1L YIPF5 ZNF469 VAPB AURKA RPL7A CLK2 EIF1 RPS5 BMF SLC3A2 CENPF DPM2 PRAF2 USP14 REEP5 TLK2 SRPX UBE2K EI24 HACD3 EZH2 OXA1L OAZ1 RAPGEF2 NFIL3 GOLT1B JUNB GOLGA2 EIF2B1 RELN SOS1 COMT CHIC2 PSME2 FCHO1 RPS18 PLSCR3 KIF13A PPIL1 TCF4 HS2ST1 RBM12B SNX6 RRP8 POC1B-GALNT4 MED12 MTF2 MAP6 ORC4 SLBP CORO1A MRPL15 WDR12 GUSB MYCBP2 FBXO7 GSK3B ONECUT1 RRP12 SOX9 ATIC NOTCH3 PRC1 P4HA2 UBE2A DHCR7 RPL4 EFCAB14 GABBR1 SLC25A13 CEBPB MAP2K4 FOXJ3 KIF11 TEX10 IGF1 IFITM2 FGF8 ARHGEF9 ATF5 RPL27 AMY2A TTC17 ANXA7 APLP1 ARHGAP8 RAB11FIP2 UCHL1 CPNE3 OXCT1 TIMM9 TUBB3 TRIM2 VBP1 GMNN DCC PFKL LSM1 RBFOX3 NDUFV3 SPTLC2 IFNGR1 SLC25A14 PDHX SDHB RPP40 ETF1 MT1F HELLS SSB RPS13 RPS7 FGF2 RBKS DMAC2L KNL1 GABARAPL1 IFRD1 NES CSNK2A2 TAF9 MRPL53 GADD45B ATP6V1B1 RPS3 DCK PSMD4 IKZF1 NNMT DNMT3A CDC7 RGS2 WDR3 TBC1D31 TCEA2 DNMT1 ARID4B C1QBP IARS1 IGFBP2 RPIA POMZP3 LIPA IGF2BP2 FERMT2 RACGAP1 CIAO2A ADH5 SPRED2 ORC6 TRAP1 NNT PIK3R4 OPN3 BANF1 MRPS17 MDH1 CISD1 SRSF7 PHF5A ANKRD26 SKP1 PSME1 ZNF318 METTL2A RPL19 ADORA2A TATDN2 TALDO1 POLE3 IDI1 HAPSTR1 MRPL40 HSF2 STK10 LIG1 BAG3 SLC27A3 GRIK5 FEN1 CTNNB1 B3GALT6 NEUROD1

Column: 204_2020_2970_MOESM1_ESM.xlsx-cII_Thifluzamide-Gene_ID
Caption: Supplementary file1 (XLSX 16231 KB)
Genes (2121): GABBR1 GSTA4 WASF3 MKI67 GPI GOLGA2 NOTCH2 USP14 DDC MAT2A SLC35A3 RPL19 TRIM13 HMG20B DLAT BCAT1 SLC1A2 EVL CENPW PARK7 IGF2R POPDC3 STRBP NPC1 PRKAR1A LEF1 CDCA3 BRIP1 OAZ1 MAFF CXCL5 MAP7 RPS13 CCP110 HCK UBQLN2 ECI1 ZNF469 SORBS3 CDKN3 CNN1 TFDP1 EIF3A PRKAG2 NAMPT SCP2 ACAT2 PIK3R3 USP7 CEL MTHFD1 ASF1B IGF1R SMARCA4 BCL2L13 SRSF1 ACADM KIF13A PAIP1 TNIP1 GUSB HDGFL3 ABCF1 MEX3B USP1 ZNF260 FASTKD5 RAB31 STIMATE ADAT1 B3GALT6 EXT1 BCL7B E2F1 GLOD4 KAT2B HERPUD1 SLC35B1 ITPR2 DNAJB4 DYRK3 ALDH7A1 ITGAE RAD9A RHEB MYO10 RFC2 PLS1 SPEN ATF6 MRPS16 SLC37A4 NUP88 TMEM97 AP3M1 CLTC PRPF4 HSPA2 INPP4B CEBPA DBF4 PPP2R1A PSMA7 AP2B1 TIPIN HSF1 C1S TJP1 KNSTRN HECTD2 PRL AP2M1 FKBP1A VAMP2 UNKL RHOA COL2A1 RTKN IFI44L GSK3B TMEM14C DDR1 RGS2 MYCBP2 FBXO21 ALDOC RPL7A EBF1 IER3 HMGCS1 ATP5F1B GTF2H2C DCK ABHD6 SNX13 MAFG PPIL1 COX8A ADCY1 SMARCA5 CPOX PIGF LIPA WIPI1 TM9SF3 PPARGC1A AMDHD2 FGF7 TOMM20 KIAA0753 TRIAP1 GEN1 NCAM1 EPHB2 POP4 ELOVL6 GALNT3 BCAT2 MTAP AR GIMAP8 NOLC1 VPS28 MED24 CDH10 TUBB4B SCRN1 HK1 UBB USP54 NCK2 UBE3B RPN1 ORMDL2 MAPK3 NSDHL PRKCD USP6NL MEF2C KLHDC2 MANF SCN3A RFC4 ANP32E SELENOS CARD8 EFCAB14 EED LIG1 PSMD4 EIF4EBP1 HSD17B11 NUP133 NR4A2 CDC26 COMT MCM2 STAT1 CCL2 TIMP1 CKS2 LRP1 RNPS1 ZFAND2A DHX15 ASCC3 GPX4 RPS20 NDUFV2 ARPC3 HDAC6 GNA11 RNF121 CYP2C19 TCFL5 H2BC15 RPL13A TTK LSM5 FGFR2 FCER1G H2AZ1 CEP57 SNRPB HHIP HES1 F2R GALE MYBL1 ATP5PF SPOPL GTPBP8 CCT6A ATP6V1B2 DYNLT3 MAST2 KCNQ3 MAP3K4 EXOSC5 ATP6AP1 NUDT5 BBS10 NIPSNAP3A TCEAL4 SLC25A46 CDC45 CITED2 SYTL1 CXCR4 GOLT1B COPS5 NPTX2 CNKSR3 WASHC4 MRPS2 PFN1 GGT1 YKT6 MTMR2 ETNK1 B4GAT1 TGFB3 STX4 TXNDC5 NUP107 PTK2B NIPSNAP1 RPP40 PAK1 DUSP11 G3BP2 CLPX NDUFV3 COASY NR3C1 PHKA1 PSRC1 RRP12 ATG4C EIF2B1 NCK1 SRP72 CHMP6 RAD51C H2BC5 FOSL1 VPS72 BZW2 ABCB6 GNB1 CCNG1 SUMF1 RAB1A DACH1 HDAC2 IRF1 COPB2 CLK1 PPP1CB RAPGEF2 PRKCB FKBP5 ATP6V0B CRKL SLC25A14 SRSF10 DSG3 AMY1A NRG1 PLGLB2 TNFAIP8 BRPF3 LDHA P4HA2 RPL4 CTPS1 CCNC PGA3 DCC BLVRA GLUD1 DIPK1A PHLDA1 TXNDC9 HSPD1 HSPBAP1 CHERP PUS7 RPSA FSTL1 G6PD AIFM1 PPP2R5E GNB5 TNFRSF21 COX6B1 FBXO11 KRT19 TEX10 EGR1 POLE3 ABCC2 VPS4B RPS5 PCMT1 PSMD12 RPA2 DLL4 PSMB3 LSM2 STK25 DRAP1 NSA2 RFC5 LEPROTL1 COQ5 HPN GAS2 ZNF555 BTN3A2 NEUROD1 LPGAT1 CEBPB FZD2 CHST11 DLGAP5 F3 CDK2 CTSD CCN2 PRDX1 SPTAN1 DPP10 CENPH ST7 UQCRC1 PRR7 SKA1 PIK3C2A GATA2 ATP5MK MRPL19 EXOSC8 CDC25A CIT CDT1 TMEM128 DENND3 NQO1 PRKN CNDP2 RFC3 CENPE TOPORS MRPL40 ATF5 ZRANB2 ACLY ENC1 ACTA2 AARS1 DDIT4 AURKB BID TP53BP1 PRKG1 ARRDC4 PSME3 PPP2CA KLK2 CDC7 HOMER2 SNRPA VAV3 P4HB RBM34 RPL28 CXCL12 MBTPS1 TOPBP1 ASGR1 GPC1 POLR2K ITPKC TYMS NR1H2 AK3 EZH2 GDPD5 RAB11FIP2 LRP10 MKNK1 HIKESHI NR2F6 PPM1L ZP3 MAP1B PRR11 UBE2T RHOB TST MRPL14 CCNF AKT1 PXMP2 PIK3R1 BPHL SLC1A3 WDR3 FOXO3 ALG8 UBE2L6 NAIP HEXB ASNS CHAC2 CIRBP LGMN SMNDC1 NRF1 IFIT1 KIF20A CLTB MYBL2 GAGE1 EPHX2 ARFIP2 STK10 SKIC8 PLA2G7 YME1L1 RUVBL1 RPL15 POLB CYCS PEBP1 RAI14 CREG1 MYLK TP53I3 CEBPD OXSR1 NOTCH3 PIERCE1 MAP2 ALAS1 SMIM19 PAX6 HES5 SLC2A14 GRIA2 ATRAID H1-4 MCOLN1 EAPP CDK13 ZWINT SMAD3 H2BC9 CALR CDC42 VGLL4 SLC2A3 MALT1 ELP1 PLIN2 PLSCR1 ME2 KCTD9 RWDD4 GLB1 VDAC1 TPX2 JAK1 MAPK1IP1L SMAD1 AASDHPPT CES2 CAMK2B MPDZ KIF23 CALU CIAO3 NUDT21 SLC25A13 PAX3 RAB27A CDCA5 GINS1 CYC1 CMPK2 CREBBP PRDX3 FOLH1 MBD4 SMC4 CLDN5 COG4 KRT81 CDCA8 PTK2 DHDDS CHMP4A ITGB1BP1 PSMD14 XPC ALDH3A2 ID1 APLP1 ITPR1 SULF1 VBP1 PPP1R15A SGCE ABCC4 PLRG1 BCL2L1 PPP2R5A EPRS1 PIN1 KCNJ8 AIFM2 PAICS SEMA6A LAMP1 TXNIP ENOSF1 RFNG RPL32 RAE1 EIF4G1 RPS6 ZDHHC6 BAD TXLNA IGFBP2 RPL11 NHP2 TSPAN3 PTEN TUBA1B TMEM50A PGK1 PYGL TM7SF3 TSG101 POU4F1 MINDY1 ANXA5 SPMIP6 ACP1 LRRC41 RNH1 CRELD2 UBE2G1 ITGAV SLC71A1 INHBE ACHE ASB3 NRIP1 PLSCR3 MMP2 NUDT9 FLRT2 NUP37 JUN RPL7L1 IFITM2 RPL27 ANKRD10 MSMO1 RABGGTB PLEKHM1 SLC30A1 RB1 DCUN1D4 BUB1B PSMD8 PCLAF PIK3R4 SRM FBXO5 HEXA NGRN PARP1 POMZP3 CDK6 NFKBIE H1-0 UFM1 POR ROCK1 PHF5A ZNF318 CHKA RASA1 CISD1 CRISP3 LRRFIP2 KIT GINS3 ACADVL H2BC13 CD55 HMOX1 FAM20B FAM229B HEATR1 P2RX3 HPRT1 CGRRF1 KRT6A POLR2E FAH ACSL1 AOPEP CSNK2A2 MYB BIRC6 SEC11A PSEN2 FZD1 ZBTB35 CNPY2 LBR MAP2K5 SMAP1 DFFA TRIP13 GPS1 PPP2R3C POLE2 ANKRD36B WARS1 ZNF367 PFKL COPA EPHA7 BCL3 PDGFB KAT6A PSMA1 PPARA FN1 KLHL9 RPL3 RECQL WDR12 COL11A1 SLC25A5 GMPR2 OTUD7B ALDH8A1 SESN2 JUNB MSH6 ALDH9A1 CCNB2 MCM3 CTH GNS GNMT PAFAH1B1 CREM POU4F2 ZNF451 PRKAB2 COL6A3 CNOT4 BLTP2 SLC26A2 PRMT5 MCM4 TNFRSF10B BLMH MLLT11 CEP55 AKR1B1 TPM1 SPAG5 GUCY1A1 RRM2B SPDEF TOR1A GGH CDH7 NUCB2 TUBA1A BCAS2 HCST FOSB CFL2 BRD3 PARP2 ACOX1 SUPV3L1 IKBKG INSIG1 GTF2E2 S100A4 EMX2 RNF19B ELOC ATP1A1 ETV1 TIPARP TALDO1 IPO5 KRT17 CHN1 PWP1 JAK2 L1CAM OSTC SST ORMDL3 NEIL3 DDB2 GARRE1 ATAD5 H2BC12 GSTZ1 RELN CARMIL1 RPL36 HAPSTR1 ZBTB41 MAD2L1 GRIN2D IER2 NOP58 HACD3 DERA MCM10 UEVLD SMAD4 PAF1 RPL29 GMIP MRPL3 GUCY1B1 KCNQ2 PRKAG1 APP RAD54L BCL2L11 H2BC3 KDM5A BEX3 TPRKB CRY1 NFKB1 STEAP1 C1QBP EIF1AX CTTN EIF3D PRAF2 NAA50 NOC3L MT1G DAG1 GFUS CTCF AKR1C3 PITPNA GLI3 ALDOA HEBP1 C2CD5 ATAD2 RTN2 SESN1 FSD1 JMJD6 FANCI PAPOLA RAD21 HSPE1 SRD5A1 EDEM1 RBM6 TACC3 TCTA PTPRK SRXN1 HSP90B1 DEK ERO1A GSN SEC62 H2AC6 RPP38 ZNG1F STIL GSDMB OLFML2B SLC38A1 EN1 GADD45A SLC2A6 PLK1 H2AX CRK RNF167 HERC5 NR2F2 CSNK1E SLC17A6 ARSG VIM TIGAR ADAM10 SATB1 VDAC2 HSPA9 LILRA6 RIPK1 NEUROG2 LPCAT1 NUP50 SACK1D RUMY3 GRIK5 SNURF TMEM65 KNL1 CCT5 GABARAPL1 LRPAP1 ACBD3 SCYL3 NDUFA1 MCUR1 PLAGL1 MORF4L2 ARL1 RNPC3 DHX29 DNMT3A RRM1 RUFY3 ZNF114 GIMAP4 TP53 NFKBIZ CENPF IRS1 ANXA7 HSPB1 POC1B-GALNT4 EIF3C NAT1 MOB1A CDH11 STMN2 WNT5A RBM12B TSEN2 STAT5B NOS3 BCL2L2 CDC20 NSG1 XPO7 CD58 SRSF2 STAMBP UHRF1 PPM1B UBE2C EMX1 AKR1B10 ARID5B RNASEH2A TFAP2A GAGE2A RAD50 ADI1 DBH PPM1E FUT4 GSTM1 SHB MYL12A UBR7 TCF4 TRAM1 HMGCR H2AC8 SLC27A1 PDS5A EBNA1BP2 DFFB DDX10 CAMSAP2 TPR OST4 PGA5 GNAQ RBKS FCHO1 JKAMP SHCBP1 HOMER1 MAGI1 PAPSS1 SEMA3A ABCC5 MYCBP PECR TBX2 SPC25 FBL DLD ATF4 MDH2 HMGA2 ASF1A TM2D2 NCBP1 PRKAA1 TSKU RNF145 KHDRBS3 PSMD2 SDHB PIH1D1 IFITM3 CYP2C9 COL16A1 PCBD1 SH3GLB1 IFI44 UTP14A VAMP7 TRUB2 SGO2 KDM3A KLHL24 ABL1 NOL11 ASS1 ABCB1 KAT6B NVL NFE2L3 FIBIN ZW10 AHSA1 DMRTA1 FIRRM NNT SH3BGRL3 ILK CENPK SLK GLDC INSM1 PPARD IFRD1 SEMA6D MTR CREBRF AKAP8L NCAPH ITGA4 LYAR TIMM22 UQCRQ ORC4 ZNF180 DNAJB9 NUSAP1 APOE SELENOW GEMIN5 GSTM2 DAAM1 DCX MAPT SMARCC1 FAIM MCM7 TWF2 OXCT1 SAT1 DOCK2 CLU KCTD5 CYP26B1 TUBB2A TNC ARHGAP8 PRKACA PLP2 TERT ATF6B PSMD10 MUC1 ORC1 ZNF217 DNMT1 CRYZ ATIC MAPK9 EXTL1 FYN PTTG1 GOT1 SFTPA1 MAPK12 PIK3C3 SLC11A2 PLA2G15 ETS1 AMER1 ANXA2 ZNF274 NDUFB3 PIP4K2B NUP62 TGOLN2 AKR7A2 CAPN1 PPCS DUSP3 RAB6C DHCR7 CASP2 HNRNPF ABCF3 B2M ARNT DNAJB1 ATP2C1 SCARA3 OPHN1 IPO13 ESR2 BRMS1L EXO1 PIK3CA TNFSF13B TAF9 BAG3 GNPDA1 AHRR ATP6V1F B4GALT5 BNIP3L GAP43 DDR2 BCL2 IDI1 P4HTM CHAT NPTX1 ERBB3 SQSTM1 KLHL21 VWF ZNF589 RGPD2 PSMC6 LSM1 ZNF682 GADD45B RNMT GRN TMEM185A CCND3 NUP85 DYNLL1 FLAD1 CTSL DDIAS PTPN1 BLCAP PRELID3B CDKN1B GNAI1 TMED10 PKIG UBA52 BUB1 IDE EIF2S1 ACTL6A TBC1D31 SERPINE2 ID2 CDK5R1 IGFBP4 TBPL1 GCLM G3BP1 APEX1 TUT7 LOXL1 PDE4C SRP9 BTK ISOC1 EFNA1 MXRA5 STC2 PSMC3 FOXJ3 KIF5C FTH1 MBNL2 CIB1 CTNNAL1 GMNN RHOV GSK3A FURIN BRD2 DECR1 EEF2 KIF11 GCLC NR1H3 EP300 DUSP22 PDCD6IP DBNDD2 SOS1 GPATCH8 RAC1 UBE2V2 DCTD TOMM70 CCNA2 TGFB2 DAXX MSRA MSI2 SYN1 HELLS CEMIP2 UCHL1 ANK1 TOP2A MED1 ZFAND1 MT2A GSR SMIM15 PROS1 SNX11 NES NISCH SLITRK1 TUBG1 TRAP1 SRSF9 SPR HSF2 GADD45G XRN2 CTSB HAT1 APBA1 FBXO7 PTPRF TLK2 RBM15B DLG4 PSMA4 MELK BIRC5 LHX2 PSIP1 DNM1L PLCB3 STAR YIPF5 ABCG1 CENPU SIRT3 CD24 SEPTIN10 CD19 MYC TCTN1 FPGS GAPDH COL1A1 ACAA1 COA6 DAPK1 PHLDA3 STAT4 SLIT2 RRM2 MRPS17 KIF15 KCNK1 POLR2H DEPDC1 USO1 MYL1 COPS7A LYPLA1 FIG4 ARHGAP9 MBOAT7 NME2 SERTAD1 GLRX PCCB TIMP2 NDRG1 EMG1 ATP5F1C DUSP1 CSNK1A1 ELAVL3 ME1 GSTP1 PLEKHA7 PSMG1 PRC1 ZDHHC16 ARIH1 AMY2B KIF14 XRCC5 ISL1 CHAC1 MSL2 RPL9 MRPL53 MYO18A RXYLT1 CALM3 PPP1R17 TMBIM6 EIF3K SLC25A4 SRSF7 NUDCD3 C1QB YWHAZ KIF18A RMI1 SOX4 MORF4L1 HLA-A EPB41L2 MUC20 HSPA1B TFAM ATP11C NFKBIA DDX60 TAF7 SLC25A6 PCDH8 IFRD2 STAP2 KIF2C SLC7A5 ACTN1 RPL35 NFATC4 TTC17 ABCA1 MRPS6 GSTM3 CHP1 KRT18 NFKBIB ISG15 RPS18 IKZF1 SPCS2 CLSTN1 COG2 RPL39L NGFR MBNL1 CCDC86 SNAI2 H3C2 MITF USP22 MEST PSMB6 VRK1 NCAN SAMHD1 PLXDC2 TCEAL9 FSAF1 PHGDH CSRNP1 CCND1 NUF2 TENT4A PCM1 RSU1 RRS1 MED12 ETF1 FDPS PDHA1 GNAI2 STAT3 PDHB OTX2 LAGE3 ZNF587 SKIC2 HIF1A RBX1 VAT1 MRPL36 C2CD2 PSME2 RPS27L GDI2 AMZ2 EIF1 LMNB1 ATP1A2 ZMIZ1 CIAO2A IFNAR1 DNAJB14 TBP FDFT1 ARHGAP1 ELAC2 EPHA3 KHDC4 CDK1 FTL NR1D1 ATM NT5DC2 FLNA IFNGR1 PCDHA1 SYT4 TOMM34 CD320 CAST PSAP ATG12 PFAS NFKB2 NUS1 CCNG2 TRAM2 RPL26 MRPL58 SOCS2 CRTAP UBE2K RPS25 NANOG GABRB3 SPTLC2 CETN3 SLC3A2 PIGB ENDOG DCP1B SLC47A1 POP5 ACTG2 RELA CPS1 WDTC1 SLC6A8 CASC3 MRE11 SLC39A10 PHKB CHMP2B PDK4 PRDX2 RTN4IP1 SMC3 UBA3 ANKRD26 VEGFA H2AC19 IARS1 NENF CCDC85B SEPHS2 CDCA7 ATP6V1D COL5A1 OLIG2 DNAJB6 XIAP COL4A2 ARID4B RALGDS SMC1A RPIA POLR1C ABCC1 DHRS7 PRDM10 CTSS AURKA SMARCD2 NNMT RARA EOMES ATMIN HLA-E IFI6 PSMD9 GPX1 CHIC2 SOCS1 YTHDF1 ESRP1 FAT1 CDH2 TMX1 FOS GRWD1 REL DNTTIP2 COPZ1 FBXL12 SLC18A2 NAA20 STXBP2 UBE3C BTG2 ETFA MAPKAPK5 OPN3 TIMM9 IGF1 HLA-DQA1 NIT1 MTFR1 MARCKS ERO1B DTL EIF2S2 KDM5B GTF2H2 CYP2D6 CPSF4 CDK4 HADH TLCD3A NLRC5 CHUK IL4R ENO2 DCTN6 GGCX DPY30 SLC5A5 ROBO1 PCNA NR4A3 MAGEA6 ACE NCEH1 CASK CNTN1 HSP90AB1 ARNT2 FASN SCAND1 TMEM167A SEPTIN5 MAP6 SCARB1 LMNA CCNE2 PPIE ADAM8 RACGAP1 MRPS23 ARIH2 SLC27A3 KCNK4 TMED2 KDELR2 RPL22 NPRL2 NFYB RUMY1 CS ZBTB21 IQGAP1 TUBB6 CACNA1A SYT8 TBC1D9B H3C3 RANBP2 EXOG FBXO22 PPA1 APBB2 VAPB TUBB3 PGRMC1 HSD17B8 STX1A ATP11B SIX3 ADGRG1 PRUNE1 PCDHA9 PRKDC PEX3 ICE1 TTC4 CRABP2 NCAPG HDAC9 PLOD3 RPS27A MICALL1 ACTN2 METRN TATDN2 NHLH1 ARHGEF9 ZEB2 MAPK1 STUB1 RAC2 GRM4 GPHRB CSNK1D PVR CSTA TRAPPC3 CRIM1 CAT NFATC3 H2BC14 PAK4 MTF1 GIN1 SYPL1 DPM2 CANX TAPBP DEPDC1B EBF3 IDH3A MCM6 CCNB1 MAN2B1 MAP1LC3B TXNRD1 KCNF1 DHFR SULT1A1 PDE1A TMCO1 PGAM1 ALDH2 FAM13A BAAT APPBP2 TPD52L2 CERT1 PARP14 SLC2A1 TPI1 MACF1 SGCB DRD2 CPNE3 NR5A1 H3C10 IRF7 NOTCH1 RPL24 NMT1 NTRK1 SYT1 FEZ2 TRIM2 SPRED2 METTL2A PRKACB PIK3C2B RBP1 RPS3 MPZL1 ICMT RBM20 LAP3 PI4KA PAXIP1 PFKFB4 PBK KARS1 ETFB MOK PMM2 MIF TMED7 TIMM23B CHMP4C HSD17B10 LDLR PSMC1 EIF3E CDC25B GFOD1 STOML2 LIMS4 PDIA6 ARHGEF2 EXOSC4 BLOC1S2 PUF60 EI24 KEAP1 TCERG1 CDCA4 LPAR2 GXYLT1 LMOD1 ANLN HADHA IKBKB CTNNB1 DUSP14 USP18 IL23A KIFBP C1D ATRX WFS1 FOXO4 ENOPH1 ADORA2A PSENEN MND1 TIMELESS PUS1 NFIL3 PDHX FGF18 COL1A2 PNKP SMAD5 ADAM12 H2AC15 ST3GAL1 C5 TES KIF18B VEGFD SOX9 CYP2E1 IL13RA1 NEK2 CALM1 SEC23A KLF5 FKBP14 GBF1 TNFRSF1B TGFBR2 NFE2L2 NAV1 CHRNA4 NET1 COXFA4 SEL1L TIAM1 UNC50 PLK3 MNAT1 EEF1G NEFL MCL1 TUBB2B PMAIP1 FGF2 GJA1 STEEP1 MED21 CSK AMY2A ATF1 TRPV1 RBFOX3 MAP2K4 H2BC21 MORN2 NCOA3 GNAS OXA1L RPS7 RPLP0 NR2F1 H2AC11 ANGPTL2 PSAT1 YWHAB LSM6 ELMOD1 TLE1 INA SDK2 PRKAB1 ARL4D RPA3 DDX42 PGM3 TRIB1 ACAT1 H1-2 GDF15 PPOX DNA2 TSC22D3 GTF2A2 CNN3 MPC2 MYL4 XPNPEP1 RSL24D1 PTPN12 SNRPD3 E2F7 DNAJA3 SPAG7 TARBP1 S100A13 CMSS1 TPPP3 CBX4 RPAP3 FKBP4 PPM1D ST3GAL5 CYP39A1 EEF2K CBLB CCNH CYP51A1 MRPL37 CHRNB2 TAGLN HSPA8 CDK19 IGF2BP2 KTN1 EEA1 CANT1 PGF NOSIP THAP11 CAB39 TIMM17B GABPB1 KLF6 PEG10 MDM2 MAPK14 OIP5 RPL17 GRB14 KCNG1 BBC3 ZNG1A SNX6 MRPL15 CLK2 CYBRD1 RPL6 CCND2 GINS2 ANO10 SHC1 NME1 ABHD4 POLG2 ZNF41 TM9SF2 SYNE2 ECH1 FERMT2 NUP93 CASP10 CASP7 MAPKAPK2 RRP8 VKORC1 BSCL2 PPP1CC PPIA CDC6 RRP1B MT-ND6 SNAP25 PECAM1 EPHX1 GNAI3 CLEC4A ITFG1 CORO1A MSH2 MAPKAPK3 COQ8A SDC1 TMEM126A ADH5 HS2ST1 NDUFA13 SGPP1 MAP4K4 TRAF1 DMTF1 SYNGR3 INPP1 BANF1 LAT ONECUT1 RAB21 CASP3 EEF1B2 AGL PIGP BZW1 MTA1 SSB PRKX B3GAT1 ZNF395 CNPY3 SNCA HSPA5 BECN1 WDR43 CDKN1A RFX5 SLC7A11 CALCOCO1 UBE2Q2 CARS1 UGDH SLC35A1 HYOU1 HSPA4 CBR1 MT1E WASHC5 CTHRC1 HAUS1 RASSF1 FHL2 SLC35F2 CDK7 TCEA2 MDK INTS3 GREB1 RAN DNM1 CHEK1 FRS2 SLC35A5 ZNF420 NRXN1 SIX1 RGPD1 SENP6 SLBP DDIT3 ARPP19 TK1 BDNF PTPN6 EIF4B TF PSMF1 MAP1LC3A STMN1 ABCB10 C1orf162 ATP1B1 MVP CEBPZ PSME1 FPGT RAB4A LRCH4 SUV39H1 SGK2 HSPA13 CCT7 SOD1 HNRNPM EBP TRAK2 NRCAM MRPL12 SMC2 GSTO1 HMMR DENND2D CIAPIN1 SEMA4B SUZ12 ASAH1 MLEC MAPK13 SUMO1 CDC16 CREB1 ELAVL1 TESK1 RALA AATF NEFH MRPL13 SULT1C2 RPL8 AHCY GLUL ZNF165 SSR1 UQCRFS1 SACM1L STXBP1 WDR7 OGA FAS SNRPG SRPX GET1 FEN1 SKP1 TERF2IP BAX LSS ADGRE5 HMBS MPO SLC1A4 IARS2 PANK3 DSG2 ZMYM2 THEM4 H2AZ2 CAPS MDH1 BIRC2 ATG3 AEN RUMY2 CTTNBP2 PDIA5 ILF2 GRB10 ITGB1 ECD ARF4 NOP56 LUM PYCR1 ZNG1E CTNND1 RPL36A SLC6A3 PSEN1 ZNF586 WIPF2 LAMP3 PSMD3 ARHGEF12 IKBIP DUSP6 CCDC92 SLC75A1 TRAF6 LYRM1 ABCA6 AIF1 DLL1 IGHMBP2 DMAC2L DNAJC15 LAMC2 HSP90AA1 ZWILCH ANXA8L1 BMF RPS10 CLIC4 POLR2I EIF5 PAFAH1B3 ORC6 C6orf62 FAM174A NCAPD2 SCOC AKAP8 APOC1 COIL NOL3 GAA SYP NRAS EPS15 SCCPDH RAD51AP1 E2F8 ADO NPDC1 SNX7 FBXO32 CDK5 CYB561 RRAGA CKS1B APTX FGF8 HSPG2 GPHRA PLEKHJ1 TXNRD2 PTX3 DAD1 IFITM1 TPBG DPH2 ATP6V0E1 MMADHC H3C4 XBP1 ACD SLC25A27 RPS2 ADSL GNB3 TXNL4B CIAO2B TRIB3 HTATSF1 RNASE4 PFKP BTG3 BRCA1 COL4A1 KYAT3 SUCLA2 NPEPL1 CHEK2 UBE2A MTHFD2 PGM1 MTF2 PINK1 REEP5 HS6ST2 IFI27 ATF3 DUSP4 CASP9 PMVK TIMMDC1
